Paper: PMC7444702
Gene lists read by software from the paper's tables and supplementary files (Rummagene). Names were converted to human gene symbols, whatever the organism studied; row order is not kept.

Column: AMS-16-5-40131.nxml--Gene; AMS-16-5-40131.nxml--Gene_symbol; AMS-16-5-40131.nxml--Genes
Caption: related genes in the heatmap, including full name, position and ID, is shown in **Table IV**  Detailed information of the differential genesATG9BATG12ATG4DATG13ATG16L1ATG7DRAM1DRAM2ATG10
Genes (9): ATG10 ATG12 ATG13 ATG16L1 ATG4D ATG7 ATG9B DRAM1 DRAM2
